Paper: PMC12371063
Gene lists read by software from the paper's tables and supplementary files (Rummagene). Names were converted to human gene symbols, whatever the organism studied; row order is not kept.

Column: 41598_2025_16111_MOESM1_ESM.docx-1-Table_S1_Correlation_analysis_between_eye_temperature_and_environmental_temperature_and_humidity_in_12_individuals_during_non-oestrus_period
Genes (10): F9, ATP5PF, F12, F5, F11, F10, F8, F2, F7, F3
